Paper: PMC9205831
Source: Rummagene, which extracts columns of genes from supplementary tables. Genes are given as human symbols even where the study used another organism, and not in the table's order.

Column: 12519_2022_Article_545.nxml--Genes
Caption: A total of 2**3**  Gene mutationsTREX1RNASEH2BRNASEH2CRNASEH2AADAR1IFIH1
Genes (5): IFI27, IFIT1, IFI44L, ISG15, RSAD2

Column: 12519_2022_Article_545.nxml--Family
Caption: A total of 2**3**  Gene mutationsTREX1RNASEH2BRNASEH2CRNASEH2AADAR1IFIH1
Genes (11): F11, ATP5PF, F9, F8, F12, F7, F5, F2, MAMLD1, F10, F3

Column: 12519_2022_Article_545.nxml--Gene
Caption: A total of 2**3**  Gene mutationsTREX1RNASEH2BRNASEH2CRNASEH2AADAR1IFIH1
Genes (6): TREX1, RNASEH2C, RNASEH2A, RNASEH2B, IFIH1, ADAR
